Source: Rummagene, which extracts columns of genes from supplementary tables. Genes are given as human symbols even where the study used another organism, and not in the table's order.

Genes (366): HYPK, FTSJ3, SLC25A3, EPHA4, FANCA, KLHL9, CREB3L4, TMEM201, CREB5, MAP3K2, DPP8, TRPS1, CPT1B, ZNF875, NTMT1, AQR, ELMOD2, SKIC8, RIMKLB, RORA, ST7L, PRDM2, H2BC12, ATF7IP2, H2AJ, SNX5, METTL25B, DGCR2, NCOA3, MKRN2, FGFR1OP2, PLEKHA7, NDUFV1, NAA50, CHRNB2, SEC31A, PROSER3, FOSL2, SLC6A18, ZXDC, PODXL, WDR59, MBNL1, C22orf23, PNP, PFKFB3, TTPAL, EPC1, BMP7, HOMER1, POLR2F, PUS1, NACC2, TROAP, FBXO32, SLC2A8, ATF7, MTERF4, MARK1, EMC8, DOCK7, YWHAH, ZBTB47, COX6C, ZNF394, ZNF256, NOC3L, MSL1, PCF11, STX18, HNRNPA0, AP3M2, MAST4, JADE1, IER5, WNT5A, TCTN1, FAHD2A, PRMT2IP, AP1S2, RPL35, TUBE1, RBFOX2, H3-3B, PPP5C, PPP1R15B, EGLN1, JMJD4, USP53, METTL8, PIP5K1A, NCAPD3, COPS3, IQGAP1, BTBD7, VCPIP1, ANKRD50, SF3A1, SLIT2, ARL6IP4, ZC3H15, CHRNA5, ECI1, COG3, MRPS25, PFN2, ANKRD11, NUP35, ZC3H18, C20orf96, NPEPPS, CDC42EP2, RABGAP1L, ASXL1, ZNF426, HP1BP3, ADK, TRIM33, NDUFAF7, HNRNPA2B1, TNPO2, FKBP4, ZC3HAV1, IPO13, CASZ1, ZNF391, CLN8, CSKMT, UBE3B, FLAD1, GPX8, CIRBP, HOXB7, INTS6, ITFG2, NUFIP2, NT5C2, ASPNAT, BCOR, HOXA5, ADNP, FBXO21, TAF1D, POLR1D, EPHA8, PDLIM7, VAMP4, DLX2, ZNF577, TMEM41A, SMIM7, AGTPBP1, LRRC14, NFX1, UBALD2, RIOX1, SEMA6A, EIF4A2, YRDC, NT5DC1, ERVK3-1, AIFM2, SAT1, EIF2B5, PAXBP1, EFNA5, GEMIN4, RNASEH2C, IVNS1ABP, RPS4X, ESYT1, SLC38A2, SOCS1, KIAA1586, C21orf58, ABHD5, RUVBL2, ANKRD39, RPP30, ARF1, COX17, STK40, CEP76, ID4, SIN3B, ILF3, ZFP82, RPS12, LSM14A, MOCS3, TMEM18, BCAS4, CHST8, TMEM64, FARP2, CAMTA1, ZNF490, EXOC8, GPATCH1, CARD8, KHDRBS1, DNAJC25-GNG10, NDFIP1, COQ4, FAXC, H2BC5, DIP2A, FMN2, MCL1, RPF2, TSPAN31, ETF1, COA7, CCDC12, AGPAT3, WDR6, UNK, WDR55, ATF7IP, ARCN1, DNAJC11, PRDM6, H2AC6, HS6ST3, CREBZF, DNAJA1, ENTREP2, IPO9, FNBP4, MTRES1, KHDRBS3, NOP2, ERC1, RBMX, SFPQ, TM2D3, ZNF263, POLH, PGP, SUGP2, POU2F1, EFNB2, NAPA, CDK12, TARDBP, ARMH3, NEDD4L, ST6GALNAC3, FOXO3, SSH2, STK17A, COA1, TXLNG, SRA1, SLC2A4RG, WDR37, PUS7, ZCCHC2, SETD4, HAUS2, TNRC6C, ARFGAP3, ASB1, ELL2, DNAJB1, EID2B, TRIM4, RBM39, RFC5, PRP4K, GAD1, ZNRF2, AGAP3, RNF40, SLC37A3, TRAF2, RNF121, CABIN1, POM121L2, ICAM5, KRAS, WDR26, PSPC1, GSE1, PTPRD, PIAS1, NAA25, ASF1B, SIRT7, HM13, AVL9, SLC38A10, RPL37, ZRANB1, SBF1, FBRSL1, QSOX1, FRMPD4, BAIAP2, MAFA, CASP2, ARHGAP44, PDP2, ENGASE, ZSWIM7, USP7, ZNF226, TCEA2, HAPSTR1, ZNF536, ZFHX2, AHCYL2, PRKCD, CNIH3, PANK2, COMMD5, HNRNPH1, FBXO46, SUPT3H, EIF1AD, CA8, LPGAT1, SRSF2, WAPL, ZNF547, ZNF134, CBX6, NPRL3, RPS2, RAI1, ELMOD3, RABL3, PDK1, ARL4A, DEF8, SCAF4, TRMT44, ALG9, RSPH3, AP5Z1, AGPAT5, CCNB1IP1, THADA, BANP, RPS24, LMBR1, LSM6, PMPCA, DRG1, PTPRA, HNRNPA1, IL13RA1, ADAMTS1, RAB11FIP1, KYAT3, MEGF8, ABCB6, LHPP, CEACAM19, VAX2, RLIM, TUT7, SYAP1, HEMK2, SLC25A37, FAM111B
Column: supp_055657.115_Supplemental_Table_S1.xlsx-Sheet3-gid
Caption: Supplemental Material

Genes (366): JMJD4, HP1BP3, PODXL, WDR6, TRAF2, NEDD4L, SIN3B, NOP2, FAXC, ZNF391, AIFM2, ZSWIM7, CHRNB2, HYPK, TSPAN31, HNRNPA2B1, PRKCD, COMMD5, STX18, NAA50, NOC3L, SKIC8, COX6C, RPS2, IQGAP1, KHDRBS1, RAB11FIP1, ABHD5, ECI1, EPHA4, ST6GALNAC3, ADNP, CCNB1IP1, SBF1, DLX2, HNRNPA1, FBXO32, HS6ST3, WAPL, PRP4K, PUS7, CNIH3, PRMT2IP, AP3M2, VAX2, AGPAT5, FRMPD4, KHDRBS3, TRIM4, PPP5C, TXLNG, COA1, ZC3H15, NUP35, WDR26, ZXDC, DRG1, DGCR2, ILF3, BAIAP2, BCAS4, CHST8, EFNB2, PCF11, TAF1D, ATF7IP, CASZ1, TRMT44, TNPO2, ARL4A, FTSJ3, NCOA3, EIF2B5, YWHAH, SLC38A2, EIF4A2, ERVK3-1, ZNF536, AP5Z1, HAPSTR1, MAP3K2, ADK, GAD1, AGPAT3, NDFIP1, SLC25A37, INTS6, PLEKHA7, PANK2, SRA1, TMEM41A, TUT7, TNRC6C, NDUFV1, AQR, ENTREP2, ITFG2, ZNRF2, ABCB6, TM2D3, ZNF547, RPF2, AP1S2, SLC25A3, CBX6, MCL1, UBE3B, MARK1, IPO9, RPP30, SRSF2, ZNF226, PIAS1, WDR55, STK40, DIP2A, PTPRA, IVNS1ABP, ASXL1, CHRNA5, RLIM, POLH, NAA25, EXOC8, RPS4X, HM13, LHPP, CAMTA1, ELMOD3, ATF7, VCPIP1, AHCYL2, CLN8, H2BC5, BMP7, TROAP, ASF1B, TRIM33, LRRC14, ZBTB47, CEP76, AGAP3, NPRL3, PFKFB3, NT5C2, KRAS, SFPQ, RIMKLB, CEACAM19, ZCCHC2, FAHD2A, RPS12, ARL6IP4, RBMX, PSPC1, HOMER1, NACC2, EID2B, EPHA8, RSPH3, CSKMT, PRDM6, POLR1D, ANKRD50, H2AC6, CABIN1, ERC1, SEMA6A, CREB5, IL13RA1, FMN2, NUFIP2, FOXO3, MEGF8, SYAP1, ANKRD11, CREBZF, DOCK7, EGLN1, FAM111B, AVL9, SETD4, MTERF4, ETF1, ZNF577, SLC2A4RG, FBXO46, ZNF490, NTMT1, ALG9, UBALD2, PNP, PTPRD, BANP, NAPA, ARCN1, ZNF256, FANCA, ZC3HAV1, FOSL2, KIAA1586, SLC6A18, TMEM18, ZNF394, GPX8, CIRBP, PDLIM7, GPATCH1, GEMIN4, ID4, SF3A1, DNAJB1, MKRN2, C20orf96, ASPNAT, NDUFA7, PDP2, CCDC12, RPL35, ZNF426, PRDM2, RNF121, FNBP4, FGFR1OP2, ASB1, ZNF875, YRDC, FKBP4, METTL25B, RBFOX2, POU2F1, RORA, POM121L2, RNASEH2C, DNAJC11, EMC8, SNX5, TUBE1, METTL8, RNF40, ST7L, C21orf58, CREB3L4, SMIM7, NT5DC1, AGTPBP1, IER5, ZC3H18, TMEM201, NEFL, TRPS1, TARDBP, MAFA, RUVBL2, WNT5A, ZNF263, EPC1, RABL3, UNK, MAST4, KLHL9, SLIT2, HNRNPA0, PIP5K1A, LMBR1, GSE1, COX17, COQ4, ICAM5, SAT1, TMEM64, CA8, FARP2, PROSER3, CDK12, IPO13, PDK1, FBXO21, VAMP4, ARFGAP3, DNAJC25-GNG10, SSH2, SLC37A3, CPT1B, SLC2A8, RFC5, ARF1, ARMH3, SUGP2, PFN2, THADA, WDR59, ATF7IP2, SEC31A, PUS1, ARHGAP44, H3-3B, ZFP82, NDUFAF7, SLC38A10, HEMK2, H2AJ, RPL37, ELL2, EFNA5, NFX1, EIF1AD, CARD8, PGP, MSL1, FLAD1, WDR37, DNAJA1, COPS3, H2BC12, RAI1, KYAT3, ZRANB1, TTPAL, LSM6, NCAPD3, ANKRD39, C22orf23, USP53, SOCS1, DEF8, ADAMTS1, BCOR, ZFHX2, HAUS2, HNRNPH1, STK17A, ZNF134, COG3, ELMOD2, PAXBP1, MRPS25, RBM39, ENGASE, SIRT7, RABGAP1L, PMPCA, LSM14A, CDC42EP2, ESYT1, SUPT3H, DPP8, MTRES1, POLR2F, PPP1R15B, SCAF4, QSOX1, BTBD7, NPEPPS, MBNL1, FBRSL1, COA7, LPGAT1, CASP2, TCEA2, JADE1, RPS24, TCTN1, USP7, MOCS3, HOXA5
Column: supp_055657.115_Supplemental_Table_S1.xlsx-Sheet3-gname
Caption: Supplemental Material

Paper: PMC4986898
